Gene lists read by software from the paper's tables and supplementary files (Rummagene). Names were converted to human gene symbols, whatever the organism studied; row order is not kept.

Genes (10): AK5, ALB, CDKN3, DRD5, GUCY2C, OPCML, PLP1, PTGS2, SLC25A27, TUBB3
Column: fimmu-13-777724.nxml--Gene_Symbol
Caption: The enrolled genes functioned in protein coding. The basic gene information was depicted in **Table 1**  The basic information of investigative genes in this studyDRD5TUBB3OPCMLCDKN3GUCY2CALBAK5SLC25A27PLP1PTGS2

Paper: PMC8829569
